Paper: PMC11112963
Source: Rummagene, which extracts columns of genes from supplementary tables. Genes are given as human symbols even where the study used another organism, and not in the table's order.

Column: 12885_2024_Article_12347.nxml-Table_2-Variables
Genes (5): CRP, DCLK3, NR3C1, SERPINE2, TCEA1
